Source: Rummagene, which extracts columns of genes from supplementary tables. Genes are given as human symbols even where the study used another organism, and not in the table's order.

Genes (14): ATP6V1C1, DDX43, GSTM5, HOXA4, HOXA5, LDHC, MAGEE2, RUFY1, RUNX1, S100A1, S100A13, TMEM232, TMEM72, TNNT1
Column: 12920_2025_Article_2240.nxml-Table_2-DMR

Genes (64): ACOT9, ACTR3C, APEX2, ATP6V1C1, AURKC, BCOR, BRCA1, BRCC3, C1GALT1C1, CHST7, CLCN5, CMC4, CNKSR1, CPT1B, CRISP2, CXorf58, DDX43, EFNB1, ELK1, FANCB, G6PD, GSTM5, HOXA4, HOXA5, KRABD4, KRTCAP3, LDHC, MAGED2, MAGEE2, MAOA, MFSD6L, MICOS10-NBL1, MOBP, MOSPD2, MSL3, MTCP1, MTMR1, NDUFA1, OPHN1, OR2L13, OTUD5, OXT, PGK1, PQBP1, RAP2C, RERE, RFPL2, RNF113A, RP2, RUFY1, RUNX1, S100A1, S100A13, SAT1, SSR4, TACSTD2, TIMM17B, TMEM185A, TMEM232, TMEM72, TNNT1, TSPYL2, TTC23, ZNF875
Column: 12920_2025_2240_MOESM2_ESM.xlsx-S2-Differentially_methylated_region_analysis_-_Treatment_Response

Genes (20): ATP6V1C1, CD24, CRISP2, DDX43, DSE, GSTM5, HCFC1, HOXA4, HOXA5, LDHC, MAGEE2, RUFY1, RUNX1, S100A1, S100A13, SOSTDC1, TMEM232, TMEM72, TNNT1, ZNF577
Column: 12920_2025_2240_MOESM2_ESM.xlsx-S3-Differentially_methylated_region_analysis_-_Symptom_trajectory_ΔPHQ-9

Genes (153): ABCD1, AQP11, ARHGEF6, ATP6AP1, ATP6V1C1, BCAP31, BCOR, BEX4, BEX5, BRCC3, CAPN6, CASK, CD24, CD40LG, CDX4, CFP, CHN2, CHRDL1, CHST7, CNKSR2, CUL4B, DDO, DDX43, DIAPH2, DKC1, DLG3, DNASE1L1, DOCK11, DUSP9, EDA, EFNB1, EIF4E, EOLA2, ESX1, FAM120C, FANCB, FGF13, FHL1, FLNA, G6PD, GABRQ, GLA, GNAS, GNL3L, GPM6B, GPR101, GSTM5, HCFC1, HDX, HIVEP3, HMGB3, HMGN5, HNRNPH2, HOXA4, HOXA5, HOXB6, HS6ST2, HTR2A, IGBP1, IGSF1, IKBKG, IL1RAPL1, IQSEC2, IRAK1, KLF8, KLHL34, LDHAL6A, LDHC, LDHD, LGR6, LONRF3, LRRC17, MAGEE2, MAP3K15, MCTS1, MID2, MOBP, MOSPD1, MOV10L1, MPP1, MSL3, NAA10, NALF2, NHS, NR0B1, NRK, OR2L13, OTUD5, PCDH19, PDE9A, PGK1, PHKA1, PLD6, PM20D1, PPP1R3B, PPP1R3F, PPT2, PQBP1, PRAF2, PRDM8, PRICKLE3, RADX, RAP2C, RBM3, RBM46, RBMX, RFPL2, RNF113A, RPL10, RPL36A, RPL39, RTL8C, RUFY1, RUNX1, S100A1, S100A13, SASH3, SEPTIN6, SH3BGRL, SLC10A3, SLC16A2, SLC25A14, SLC38A4, SLITRK2, SLITRK4, SOSTDC1, SOX3, SPIN3, SPIN4, SYN1, SYP, TAB3, TBX22, TIMM17B, TMEM185A, TMEM187, TMEM232, TMEM72, TMLHE, TNFRSF6B, TNNT1, UXT, VBP1, WDR13, XKRX, YIPF6, ZBTB33, ZC4H2, ZDHHC9, ZNF41, ZNF577, ZNF674, ZNF875
Column: 12920_2025_2240_MOESM2_ESM.xlsx-S4-Differentially_methylated_region_analysis_-_Remission_Status

Genes (9): ATP6V1C1, DDX43, GSTM5, HOXA4, LDHC, MAGEE2, RUNX1, TMEM232, TNNT1
Column: 12920_2025_2240_MOESM2_ESM.xlsx-S8-Unnamed_4

Paper: PMC12613596
